Paper: PMC9854924
Gene lists read by software from the paper's tables and supplementary files (Rummagene). Names were converted to human gene symbols, whatever the organism studied; row order is not kept.

Column: antioxidants-12-00037.nxml--Gene
Caption: QuantiTect® reverse transcription kit (QIAGEN Group, Hilden, Germany). The primer sequences are listed in **Table 1**  Sequences of primersHPRTIL-2IL-6IL-13IL-10TNF αiNOS
Genes (5): HPRT1, IL10, IL13, IL2, IL6
